Paper: PMC9219880
Gene lists read by software from the paper's tables and supplementary files (Rummagene). Names were converted to human gene symbols, whatever the organism studied; row order is not kept.

Column: biomedicines-10-01315.nxml--Gene_Name
Caption: that we consider to be RUNX1-regulated with an activation value >0.1 are shown in **Table 4**  Effector proteins modulated by RUNX1 activation shared by the three motives: lipotoxicity and fibrosis; IR and lipotoxicity; and IR and fibrosisIR (Figure 2)Common RUNX1-modulated effector proteins in three motivesNFKB1TNFNFKB2IL6ADIPOQCommon RUNX1-modulated effector proteins in lipotoxicity and fibrosisNOX1NOX4CCL2CYBBTLR4TLR2TLR9Common RUNX1-modulated effector proteins in IR and lipotoxicityJNK1IKBKBMTORLCN2SIRT1Common RUNX1-modulated effector proteins in IR and fibrosisPTEN
Genes (19): SIRT1, MAPK8, ADIPOQ, CYBB, NFKB2, TNF, PTEN, TLR2, TLR9, IL6, MTOR, LCN2, NOX4, IKBKB, NOX1, TLR4, INSR, NFKB1, CCL2
